Paper: PMC8417745
Source: Rummagene, which extracts columns of genes from supplementary tables. Genes are given as human symbols even where the study used another organism, and not in the table's order.

Column: Table_3.XLSX-Table_S6-gene
Caption: IGKV1-16 are the most significant prognostic factors in recurrent HNSCC patients (Figure 5 and **Supplementary Table 3**)  Survival analysis of immune-related genes in recurrent head and neck squamous cell carcinomas (HNSCC)  Click here for additional data file
Genes (137): CD3E AEBP1 ADAMTS2 C2 CD79A SFRP2 GZMA TIMP2 COL6A3 GMFG IL10RA SERPINA1 IDO1 CYBB CD52 CCL2 DOK2 PTPRCAP FPR1 CORO1A THEMIS2 TRAF3IP3 RHOH CCL5 PRRX1 TSPAN4 CPVL CXCL9 CTSK OLFML2B SIRPG BTK STAB1 CFH LGALS2 GPSM3 THY1 LCK CD7 ENPP2 SEPTIN1 VIM RARRES2 LAG3 HCK CD2 NCKAP1L FCGR3A CSF2RB CD27 TNFRSF1B PTGDS MZB1 LYZ FERMT3 MXRA8 FCGR2A LAPTM5 TNFRSF4 HCLS1 MEI1 VCAM1 ITM2A ARHGAP15 GBP5 CSF3R CCL19 HLA-DQA1 CD3D AIF1 SPI1 SLA TBC1D10C MSR1 CPZ BCL2A1 GBP4 GZMB CYP1B1 FLI1 IGLL5 TIPE2 HLA-DRB1 GZMH IGSF6 ATP2A3 CD8B PIM2 APBB1IP GGTA1 MYO1F WAS FGL2 PCOLCE EVI2B C5AR1 SRGN CPXM1 ABI3 MS4A6A CD37 HLA-DRB5 TENT5C TRPV2 NCOR2 CCR5 DOK3 LY86 CSF1R TCN2 MMP2 IGFLR1 DERL3 FCN1 AXL GZMK SPOCK2 NKG7 IL16 HAVCR2 SLCO2B1 CYTIP CLEC10A MNDA BGN CD8A SASH3 FBLN5 OR2I1 CD4 CD48 CXCR6 DPT ITGB2 TPSAB1 ISLR GIMAP7
